Gene lists read by software from the paper's tables and supplementary files (Rummagene). Names were converted to human gene symbols, whatever the organism studied; row order is not kept.

Genes (23): CAT, MDH1, CS, G6PD, PGD, ME2, AKT1, CYFIP1, SLC7A11, IDH2, TLN1, MYH9, SOD2, IDH1, WASF1, SELENOT, NCKAP1, SOD1, FLNA, ABI2, LDHA, PGLS, FLNB
Column: ADVS-12-e07283-s001.docx-7-Antibodies

Paper: PMC12677588
